Paper: PMC8378337
Gene lists read by software from the paper's tables and supplementary files (Rummagene). Names were converted to human gene symbols, whatever the organism studied; row order is not kept.

Column: peerj-09-11880-s007.docx-0-Symbol
Caption: 0.05. Among them, 206 NEDD4L-related genes were shared between the two datasets (Fig. S4, **Table S2**)  NEDD4L-related genes  Click here for additional data file
Genes (180): GPD1L, SIRT5, PDP2, TMEM101, TSG101, KBTBD4, KIF13B, NUPR2, STRBP, LIMA1, MKKS, PGCKA1, LARGE2, CA2, IDH3A, CD9, IRF6, GLRX5, SBF2, PHKB, ZDHHC3, INSYN1, SPTLC2, SLC25A12, ATPAF1, TBC1D1, AKAP6, MYO6, LGR4, ATP6V1D, SLC25A4, MYO5B, KBTBD3, DGLUCY, PLEKHA7, SCAMP1, ZNF844, RDH11, FBXO34, PRMT9, PPFIBP2, MYRIP, PCNX4, ACSS3, CDS1, DDB1, KIAA1328, TTC39B, CWH43, TMEM8B, TRIM2, SLC30A9, UGT8, ENTREP1, NIPAL1, CIPC, MAPDA, SLC16A11, RAB11FIP4, ISCA2, ZC2HC1C, GGT6, ZNF468, KLHL26, SC5D, PIGO, GPHN, COQ7, SCAPER, LARS2, PLCL2, SCOC, CHCHD4, PTPN3, OXCT1, NBEA, HDAC11, CCDC121, PALS1, BPGM, BCKDHB, MPPED2, ACACB, SYNJ2BP, AP5M1, PPM1A, ZNF684, DPH6, CAT, NUDT9, AUH, ERMP1, RALGPS1, GPAT3, ACAT1, SOS2, FOXI2, CTDSPL, CRY2, RNF152, CPT1A, ARFGEF2, RAP1GAP, EDA, ZDHHC23, BAG1, OSBP, SNX13, HSPA4L, MEGF9, ALDH6A1, GOT1, SECISBP2, NSUN7, L2HGDH, TM7SF2, DMAC2L, NKIRAS1, RAB40B, IVD, ZNF91, ASTN2, FREM1, ARL6, TJP2, PCCA, GPRC5B, NRG2, WDR72, COL4A3, SH2D4A, ATP10D, RBM47, ARNT2, ACAD8, NUDT7, JADE1, ATP5F1B, NR3C2, DLG3, TOLLIP, DHRS7, MPP7, GNA11, ST7, HSD17B8, DLAT, SDHD, TMEM213, OGDHL, ETFDH, ATP6V0A4, MUC20, C3orf18, EXPH5, ATP6V1A, KIF21A, TOX3, HSD11B2, PPARGC1A, MTURN, TBC1D14, NDFIP1, KRABD2, ATP2B2, PEX7, SOWAHB, NCR3LG1, SECISBP2L, CDKL2, ZNF664, TMEM72, ENPP4, TACC2, CCNB1IP1, PRDM4, PDCD6IP, TMEM38A, PTPN21, LIN7A
